Source: Rummagene, which extracts columns of genes from supplementary tables. Genes are given as human symbols even where the study used another organism, and not in the table's order.

Genes (8): SERPINA1, HTN3, DEFA3, POTEF, PRB2, MMP9, PRB1, POTEE
Column: cells-12-01389.pdf-1-Unnamed_1

Genes (28): HBD, S100A8, HPR, C3, TXN, LPO, HBG1, CD40LG, HBB, JCHAIN, HP, A2M, L1TD1, ACTC1, HBE1, PKLR, CA6, DMBT1, IGK, BPIFB2, PIGR, PKM, TALDO1, S100A9, HBA2, HBG2, GPI, TF
Column: cells-12-01389.pdf-2-Unnamed_2

Genes (34): HTN3, POTEF, HBG2, HBD, HBG1, BPIFB2, AMY1C, ACTC1, HBE1, SERPINA1, ACTG1, PRH2, STATH, CSTB, LPO, PRB1, MUC7, ACTA1, HP, LTF, PZP, FGG, DEFA3, ACTA2, APOA1, ACTG2, POTEI, ACTB, DDX55, DEFA1B, POTEE, POTEJ, PRB2, HPX
Column: cells-12-01389.pdf-4-Unnamed_1

Paper: PMC10216649
